Source: Rummagene, which extracts columns of genes from supplementary tables. Genes are given as human symbols even where the study used another organism, and not in the table's order.

Genes (10): F8 F5 F11 F2 F9 F10 F12 F7 F3 ATP5PF
Column: biomimetics-10-00023.nxml-Table_2-Function

Paper: PMC11761239
